Paper: PMC3191026
Source: Rummagene, which extracts columns of genes from supplementary tables. Genes are given as human symbols even where the study used another organism, and not in the table's order.

Column: supp_M110.217745_jbc.M110.217745-3.xls-Suppl_Table_S3-Supplemental_Table_S3_Candidate_target_genes_of_Smad2_3_common_regions_between_HaCaT_and_HepG2_cells
Caption: Supplemental Data
Genes (704): ABCB8 ABCF1 ABCF2 ABHD11 ABHD2 ABL1 ABLIM1 ACADSB ACAP1 ACTB ACTR3B ACTR3C ACTR5 ADGRG1 ADGRG6 ADM AGAP3 AGPS AJUBA AKR1C1 AKR1C2 ALG1 ALG2 ALG3 ALKBH5 ANKMY1 ANKRD1 ANO6 ANO8 ANXA2 AP3S1 APOO ARHGAP11A ARHGAP11B ARHGAP21 ARHGEF10 ARID1A ARID1B ARID2 ARSB ASB10 ASCL2 ASIC3 ATAD2 ATF3 ATG12 ATG16L2 ATG9B ATP6V1A ATXN1 AVEN AZIN1 B3GALNT2 BACH1 BAZ1B BCAR3 BCL2L11 BCL7B BCL9L BEND6 BHLHE41 BICD1 BIRC2 BMPR2 BMS1 BOLA2 BOLA2B BRD2 BRMS1L BTBD7 BUD23 CALM1 CALM2 CALM3 CAND1 CAP2 CAPS2 CBX3 CCDC88A CCN1 CCN2 CCPG1 CDC45 CDK5 CDV3 CEP57 CFLAR CHCHD7 CHD9 CHFR CHMP4B CHPF2 CHRM5 CIRBP CKS1B CLDN3 CLDN4 CLDN6 CLIP2 CLK4 CLTC CMIP CNN2 CNOT12 CNTF COBLL1 COPS8 COQ2 COX8C CPSF6 CREB1 CREB3 CRIM1 CRYGN CTAGE4 CTAGE9 CTBS CTDSPL2 CTNNB1 CTNND1 CTSB CTSZ CYP26B1 DCAF11 DCLRE1A DDA1 DDAH1 DDIT4 DEDD DGCR6L DHRS12 DHRS3 DIDO1 DMTF1 DNAJC3 DNAJC30 DNAJC9 DNM1L DOCK5 DSG2 DSP DSTN DUSP14 DUSP28 DUSP6 E2F8 ECE2 EDN1 EED EEF1AKMT2 EEF2KMT EFNA1 EID3 EIF1 EIF2AK2 EIF3A EIF4A2 EIF4H ELK4 ELL2 ELN ENAH ENO1 ENO3 EPS8 ERRFI1 EXD1 EXTL2 F11R F2RL1 FAF2 FAM117B FAM53B FAM76B FAM86B1 FAM86B2 FASTK FAT1 FBXL18 FCHO2 FCHSD2 FKBP6 FLOT1 FOXA1 FOXC1 FOXO3 FOXO3B FOXQ1 FRK FRMD8 FST FUBP1 FURIN FZD9 G3BP1 GAD1 GADD45B GALNT11 GALNTL5 GATA2 GATAD2B GBA1 GDI2 GIMAP1 GIMAP2 GIMAP4 GIMAP5 GIMAP6 GIMAP7 GIMAP8 GIP GLIPR1L1 GLUD1 GNG5 GNL1 GOLIM4 GOLM2 GPRC5C GSS GTF2A1 GTF2I GTF2IRD1 GTF2IRD2 GTPBP3 H2AC11 H2AC12 H2AC13 H2AC15 H2AC16 H2AC17 H2AC18 H2AC19 H2AC4 H2AC7 H2AC8 H2AJ H2AZ2 H2BC21 H3-3A H3-3B H3-7 H3C1 H3C10 H3C11 H3C12 H3C13 H3C14 H3C15 H3C2 H3C3 H3C4 H3C6 H3C7 H3C8 H4C1 H4C11 H4C12 H4C13 H4C14 H4C15 H4C16 H4C2 H4C3 H4C4 H4C5 H4C6 H4C8 H4C9 HABP4 HAUS4 HEATR1 HECTD1 HELZ HERPUD2 HIC2 HIVEP1 HLA-E HNRNPA2B1 HNRNPK HNRNPU HNRNPUL1 HOXA10 HOXA11 HSDL2 HSP90AA1 HSP90AB1 HSPBAP1 HSPD1 HSPE1 ID1 ID3 IER3 IER5L IFNGR1 IFT122 IKZF5 IL1R2 IL4R IL6R INSIG2 IRF2BP2 ITGA2 ITGAV JARID2 JMJD1C JUNB KANK1 KAT6A KBTBD2 KBTBD6 KCNH2 KDM3A KDM5B KIFC3 KLC4 KLF10 KLF3 KLF7 KLRC1 KLRC3 KMT2C KMT5B KMT5C KPNA1 KPNA4 KRT4 KRT76 KRT78 KRT79 KRT8 KYNU LAT2 LDHA LDHAL6A LDHC LEMD3 LGALS8 LILRA1 LILRB1 LILRB4 LIMK1 LIMK2 LMO4 LNPEP LNX2 LOC728743 LOXL4 LPXN LRCH1 LRFN4 LRP1 LRRC28 LRRC61 LSM10 LTBP3 MAFK MAGI3 MAL2 MAML2 MAP2K3 MAPK6 MARF1 MAST4 MAZ MBD4 MBNL2 MBTD1 MC1R MCL1 MDC1 MDM2 MED19 MED28 MEF2A MELTF MET METTL27 MEX3B MIA2 MIPOL1 MKKS MLLT10 MOAP1 MOB4 MRPL2 MRPS18B MT2A MTFP1 MTHFS MTUS1 MVP MXRA7 MYO15A MYORG MYOZ2 MZT2B NAA50 NAB1 NAB2 NANP NBPF1 NBPF10 NBPF11 NBPF12 NBPF14 NBPF15 NBPF8 NBPF9 NCF1 NDRG1 NDUFB2 NEK6 NFIL3 NHLRC2 NME1 NME1-NME2 NME2 NOCT NOS3 NOTCH2 NPC1 NPSA NSUN5 NUB1 NUCKS1 NUDT18 NXT1 ORC6 PAFAH1B1 PARP1 PARP14 PAWR PC PCBP1 PCDHGA1 PCDHGA10 PCDHGA11 PCDHGA12 PCDHGA3 PCDHGA4 PCDHGA8 PCDHGA9 PCDHGB5 PCDHGB7 PCDHGC3 PCDHGC4 PCDHGC5 PCYT1A PERP PFKFB2 PFN1 PGLS PHF13 PHIP PHLDB2 PHLPP1 PICALM PILRB PIM1 PISD PLA2G2E PLAG1 PLB1 PLCXD2 PLD1 PLEKHA1 PLOD2 PMEPA1 PMVK PNP POGZ POLD4 POLE POLR1D POLR1G POLR3E PPM1J PPP1R13L PPP1R3D PRDX1 PRKAB2 PRKAG2 PRR3 PRRT2 PSMD14 PTGR3 PTP4A1 PTPRK PTPRU PURB QKI RAB40C RAB43 RAPH1 RARB RARRES2 RASAL2 RBBP5 RBM25 RBPJ RCAN3 RCC1L RCOR3 RDX REEP5 RELT REPIN1 REV1 RFC2 RFK RGL2 RGPD3 RGPD4 RGPD5 RGPD6 RGPD8 RHEB RHOC RHOF RHOU RIN2 RMI1 RMND1 RNF103 RNF11 RNF146 RNF168 RNF169 RPS27A RRP15 RTN4 RWDD1 S100A2 S100P SAMD1 SARAF SAV1 SBDS SEC14L2 SEC61B SEPTIN9 SERPIND1 SERPINE1 SERTAD3 SETBP1 SFXN4 SGMS1 SGPL1 SH3RF2 SHC1 SHLD2 SIAH2 SIGIRR SIN3A SKIL SLC16A1 SLC19A2 SLC20A1 SLC25A28 SLC25A45 SLC30A7 SLC33A1 SLC38A2 SLC48A1 SLC49A4 SLC4A2 SLC7A1 SLC7A5 SLC7A6 SLC9A1 SLX1A SLX1B SMAD3 SMAD6 SMAD7 SMARCD3 SMC2 SMG1 SMG7 SMN1 SMOX SMURF1 SMURF2 SMYD2 SOCS5 SOS2 SPATA1 SPCS2 SPECC1 SPIN1 SPINK1 SPINT1 SPRED1 SPRED2 SPTBN1 SRI SRSF3 SRSF7 SSBP3 ST7 STAM2 STARD4 STK40 STRN STX1A SULT1A3 SULT1A4 SUSD1 SUSD6 SYNPO TADA1 TAF5L TAX1BP1 TBC1D13 TBK1 TBL1XR1 TBL2 TBX3 TCEA1 TGIF1 TGIF2 THBS1 THOC6 THRA TIAM2 TIMM10 TIPARP TJP1 TJP2 TLE1 TLN1 TMEFF1 TMEM176A TMEM176B TMEM270 TMEM64 TMEM95 TMPRSS11D TMUB1 TMX2 TNFRSF12A TNPO1 TOB1 TOP2B TPD52 TRAM1 TRDMT1 TRIM50 TSC22D1 TSC22D2 TSHZ1 TSKU TSPYL1 TSTD1 TTC23 TTC7A TTL TUBB TUBB3 TUT1 TUT4 TXNRD1 TYW1 UAP1 UBE2Q2 UBQLN1 UBR7 UFD1 UNC79 UPP1 URB2 USP3 USPL1 VCPIP1 VPS35 VPS37D WBP4 WDR18 WDR81 WDR86 WEE1 WSB1 WWTR1 XKR7 XRCC2 XRRA1 YAP1 YOD1 YWHAZ ZC3H12A ZFP91 ZMYND11 ZMYND8 ZNF143 ZNF165 ZNF341 ZNF362 ZNF367 ZNF592 ZNF775 ZNG1A ZNG1B ZNG1F ZNRF2

Column: zbc29848.nxml--Gene_symbol
Caption: data, and we listed target genes of TGF-β and the effect of HNF4α knockdown (**Table 2**)  TGF-β-induced genes with Smad2/3 and HNF4α binding at 1.5 hTarget genes of TGF-β in HepG2 cells that were induced more than 2-fold at 1.5 h and that have common binding regions for Smad2/3 and HNF4α were sorted by their expression changes in the presence or absence of HNF4α siRNA. Presence of Smad2/3 binding regions in HaCaT cells is also shown in the 2nd columnCMIPREPIN1MIXL1ERRFI1FASTKZNF48CBX4TMEM49ZFP36L2JUNBDDIT4GADD45BRND1
Genes (13): CBX4 CMIP DDIT4 ERRFI1 FASTK GADD45B JUNB MIXL1 REPIN1 RND1 VMP1 ZFP36L2 ZNF48
